Paper: PMC12340010
Source: Rummagene, which extracts columns of genes from supplementary tables. Genes are given as human symbols even where the study used another organism, and not in the table's order.

Column: 41523_2025_807_MOESM1_ESM.xlsx-Supplementary_Table_3-Unnamed_16
Genes (38): ADORA2A, MYLK2, SLC7A5, SLC25A22, ANO1, NOTCH4, CARD14, VWA7, EDNRB, TRIM39, ELF5, HLA-F, GNAS, PRRT1, TAPBP, SKIC2, ZSWIM1, TRIM26, SETD1B, EGFL8, PRRC2A, KIAA0930, VARS1, LMO3, FARP1, MOV10L1, C3, TRIM56, SCAND3, EHMT2, PPP2R2D, IQCE, SLC44A4, TMEM140, RASA3, ZNF226, ELF3, RGL2

Column: 41523_2025_807_MOESM1_ESM.xlsx-Supplementary_Table_4-Unnamed_16
Genes (69): JPH3, COL11A2, ZBTB12, FLOT1, RASGRF1, ATP10A, FXYD1, CUTA, CMIP, IFT46, VARS2, RASSF1, SLC7A5, NDUFS5, TNXB, GNL1, RING1, H1-1, PRRC2A, DMKN, GTF2H4, TRIM26, RNF39, KIAA0930, TCF19, ESR1, DHX16, GNAS, RNF44, DNHD1, VWA7, KIFC1, PDE11A, CHST8, RUNX3, ZNF778, EGFL8, MC1R, EYA4, IQCE, PKP3, GPC1, RGL2, DLX5, RPP21, SEPTIN9, DDR1, PSMB8, HLA-DOA, TRIM27, EHMT2, VARS1, FOXG1, RARA, OSBPL5, SLC38A10, NOTCH4, TAP2, ATF6B, SLC44A4, NEU1, MGMT, DENND3, PPP1R10, ANO1, POMGNT1, TAPBP, TRIM39, PRRT1

Column: 41523_2025_807_MOESM1_ESM.xlsx-Supplementary_Table_5-Unnamed_16
Genes (71): ANKRD11, CBFA2T3, MYLK2, ZSWIM1, MGMT, CARD14, ZNF226, GNAS, NOTCH4, HOXB2, RNF39, NDUFS5, PEX10, ATF6B, TM4SF19, PRRT1, TRIM27, LCK, TAP2, MPZL3, RING1, EYA4, TRIM39, TRIM26, PSCA, SMUG1, PPP2R2D, C3, GALK2, PKP3, TTC1, VARS1, NEU1, COL11A2, FOXG1, VARS2, SCAND3, VPS52, HLA-F, ZIC4, TRIM56, RASA3, ELF3, HPSE2, HLA-DOA, DDR1, FLAD1, TCF19, SLFNL1, S100A11, EHMT2, CAST, EGFL8, PPP1R10, SLC7A5, APC, CDKAL1, PRRC2A, VWA7, TNXB, RXRB, RGL2, WDFY4, ADORA2A, OSBPL5, ANO1, PSMB5, TMEM140, LRRC27, SNRNP27, RNASE1

Column: 41523_2025_807_MOESM1_ESM.xlsx-Supplementary_Table_6-Unnamed_16
Genes (84): VARS2, KIAA0930, RPTOR, ADORA2A, GTF2H4, VARS1, SLC6A12, EYA4, USP36, STOX2, CAST, KIFC1, COL11A2, FOXG1, CD81, STK31, RUNX3, RASGRF1, MGMT, FARP1, NEU1, PKP3, TRIM27, DAXX, GABBR1, DNHD1, ZIC4, RASA3, GNA12, RNF39, RXRB, NOTCH4, TM4SF19, CTTN, MUC21, TAPBP, TRIM26, TNXB, PSMB8, SLC44A4, S100A16, ZNF778, VPS52, EGFL8, USP7, HLA-DOA, FGFR2, TCF19, FLOT1, EHMT2, ZBTB12, ARHGAP25, WDR46, GNAS, PITX2, DLX5, MCF2L, TCF3, WDFY4, CCDC127, GNL1, TAP2, ATF6B, VWA7, DNAJB6, DHX16, RGL2, SCAND3, DDR1, ACSF3, SLC38A10, SLC7A5, SEPTIN9, H1-1, PRRC2A, WIPI2, APC, DENND3, PPP1R10, ATP10A, PRRT1, C6orf136, SLFNL1, TRIM39

Column: 41523_2025_807_MOESM1_ESM.xlsx-Supplementary_Table_22-Supplementary_Table_22_Common_enriched_significant_genes_between_Spatial_transcriptomic_and_methylation
Genes (245): FZD2, MYO5B, CLDN4, SPON2, TMEM79, PEG10, TMEM132A, MIA, TACSTD2, TTYH1, BEX4, SLC5A1, ZBTB7C, SLC34A2, SPINT2, ATP13A4, DDR1, BPIFA1, ITGB2, VAV3, COLEC12, ARHGEF10L, TM4SF1, SERPINE1, GPSM1, LRRC15, MSLN, WNT7B, SLPI, CYP4F11, SULF1, FAAH2, KRT75, NT5E, FOLR1, GULP1, CD93, WFDC2, BCAM, TMC5, MAB21L4, RHOV, MTARC2, HK2, MIEN1, EPS8L1, ENY2, THBS1, LLGL2, CLIC3, KCTD1, C1R, CPAMD8, PLXND1, RAB3D, HES2, KLK11, ESRP1, TMEM139, JUP, LITAF, FGG, RAB25, EPHA1, PLA2G2A, ST6GAL1, RAB11FIP4, AQP5, LOXL1, TNS4, MUC4, SAMD12, GJB3, CBLC, EPCAM, NDRG1, PLXDC1, ASS1, ICA1, MAP7, AKAP1, IQCH, BARX1, TRPV6, TFCP2L1, EFNA5, VCF2, KIAA1671, PERP, TRIM29, DENND11, POSTN, KLK7, EPHB6, CPE, NGFR, ITGB4, TP63, S100P, CSN1S1, FCHO1, COL14A1, CLDN1, SCGB3A1, KRT4, MXRA7, REEP6, LSR, VAMP8, SDC4, MAL2, EGLN3, ITGB8, CATSPERB, PODXL2, MT1X, PTPRF, LUM, C16orf89, LRATD1, LY6D, MESP1, EDN2, NDRG2, CXADR, SCGB2A2, VIM, COL11A1, CALML5, SLC22A17, TF, IGSF9, DEPTOR, TMPRSS13, SLC2A4, KLK8, TC2N, OGFRL1, CXCL12, SLC40A1, PSCA, EYA1, CLDN7, ELF3, PGAP3, CDH1, PDLIM4, WARS1, AGT, SCD, S100B, SERPINA3, ARHGEF35, FBN1, HAS3, CD24, TIMP3, MACC1, SLC24A3, DEGS2, GABRP, COL2A1, IGFBP4, SDC2, AZGP1, ARHGEF5, PRSS16, HSPB6, CDH11, BSPRY, RASAL1, LYNX1, FAT4, CRISP3, MUC5B, ISG15, APOD, SACK1H, PCP4L1, CST6, OPLAH, BNIPL, PTPN3, SLC33A2, DSC2, C5AR1, NFASC, VWA1, SULT1A2, PTGR2, KRT16, COL9A2, LAD1, SLC7A5, CHN1, ADAM23, SERINC2, KRT14, FOS, PLEKHN1, GALNT3, CCN3, KLK6, CLDN9, PKP2, PLPP2, SCNN1B, FOXI1, TMEM59L, SEMA4B, GABRE, ERBB2, BUD23, RDH10, ZG16B, SCGB1A1, SPINT1, TPD52, JAZF1, PKDCC, NKX3-2, SBSN, SDC1, VMO1, STING1, ERN1, HLA-A, ADRB2, PROM2, KRT81, PCNX2, PRSS21, LALBA, LACRT, NXPH4, AP1G2, TFAP2B, ITGB3, HSPA1B, AK4, TMEM123, TLE2, COL12A1, DSG3, HOMER2

Column: 41523_2025_807_MOESM1_ESM.xlsx-Supplementary_Table_22-Unnamed_1
Genes (71): RHOB, OLFML2B, COL2A1, KIAA1671, CLU, NFASC, AEBP1, CALML5, CPE, SLC11A1, CSF1R, TIMP1, HSD11B2, SERPINA3, PCNX2, HSPA6, FAT4, MT2A, XYLT1, CHI3L2, SPP1, HIF3A, MMP3, MCC, BMPER, ZFPM2, GPC1, SQSTM1, NDRG1, TNS4, COL16A1, HSPA1A, TNFRSF12A, BGN, HSPA1B, ECRG4, COL6A2, ATAD3C, DLK1, MT1X, FAM20C, S100A10, CKB, FBN1, G0S2, FN1, DUSP1, COL6A1, CHRDL2, SOD2, TGFBI, NXPH4, BSPRY, ERO1A, TIMP3, MYLK, COL9A2, RNF180, SBSPON, LY6D, CXCL12, KLF10, MATN4, LRP1, CDH11, EMILIN1, ITPRIPL2, ANGPTL4, IL17B, FAM184A, TNFRSF11B

Column: 41523_2025_807_MOESM1_ESM.xlsx-Supplementary_Table_22-Unnamed_2
Genes (123): SPP1, SQSTM1, SCD, PCOLCE, DDR1, COL2A1, TMEM123, PTH1R, TIMP1, CCL28, RAB25, CRABP2, LYNX1, TLE5, CCN3, GADD45B, TPD52, MDFI, KLK6, TRPS1, ITGB8, SBSN, AQP5, CHRDL2, KRT16, TLE2, LY6D, KCTD1, COL11A1, SBSPON, ARHGEF9, ITGB4, VWA1, NDRG1, RDH10, FBXO32, MATN4, ZBTB7C, EEF1D, SLURP2, TC2N, KLF4, TF, WFDC2, MIMS2, MAGI1, EN1, SPON2, AZGP1, PI15, TMEM64, IBSP, ELF3, COL1A2, CHAD, MAEL, MATN3, HAPLN1, MTSS1, ASS1, TMEM63A, C21orf91, IL17B, HR, BSPRY, FGFBP2, FGF7, TPM2, SLPI, KIAA1671, KLF5, COL5A1, CAST, LTF, ESRP1, CALML5, GABRE, PTPRF, HSPA1B, MRC2, DSC2, EDN2, SPINK6, TACSTD2, ADARB1, SLC34A2, CLDN4, LSR, SNTB1, EGLN3, MAL2, COL1A1, KCNMA1, GABRP, GPC1, GSDMC, SAA2, MAPK1IP1L, KRT14, KRT81, PTGDS, GDAP1, SAT1, ERBB2, TRIM29, JPH1, STAC2, COL10A1, MTARC2, EIF3H, PAXX, STC2, SOD1, COL9A2, SPR, TM4SF1, ARRDC3, SDC1, SPINT1, RAB5B, AKAP9, CLDN7, C1QL4
